Paper: PMC3686431
Gene lists read by software from the paper's tables and supplementary files (Rummagene). Names were converted to human gene symbols, whatever the organism studied; row order is not kept.

Column: dst007.pdf-6-ORM1
Genes (5): APOA2 CALCA PLP1 SNAP25 STMN2

Column: dst007.nxml--Gene_symbols
Caption: Of these 1**5**  Top five genes expressed abundantly in each cDNA libraryPYYLIN28AC6orf221NANOGERVMER34-1ALBHPRORM2ORM1APOA2SNAP25PLP1CALCASTMN2THY1MS4A1ITGB2HLA-DPA1CLEC4FCD53PRM1TNP1HMGB4PHF7DKKL1
Genes (25): ALB APOA2 CALCA CD53 CLEC4F DKKL1 ERVMER34-1 HLA-DPA1 HMGB4 HPR ITGB2 KHDC3L LIN28A MS4A1 NANOG ORM1 ORM2 PHF7 PLP1 PRM1 PYY SNAP25 STMN2 THY1 TNP1

Column: supp_dst007_dst007supp_tableS1-S5.xlsx-S3-Unnamed_2
Caption: Supplementary Data
Genes (61): AGRN ARHGAP8 ARHGEF1 C3orf52 CDH3 CHAF1B CLDN4 CLDN6 CLDN7 CLDN9 COL26A1 CRABP1 CRLF1 DND1 DNMT3B DPPA5 DTWD1 ELF3 ERVMER34-1 FZD5 GBGT1 GPC4 GPX8 GULP1 IGF2BP1 KHDC3L LIN28A LOC728392 MFAP2 MMP10 MMP3 N4BP3 NANOG NODAL NPPB NPW NXNL2 ORC1 PDPN PIMREG PRDM14 PSRC1 PYY RAB25 RASGRF2 RBPMS2 RCN1 S100A14 S100G SLC7A3 SOX2 SPC24 TENT5B TMEM88 TPBG TRIM6 TSPAN15 UPK2 ZFP42 ZNF101 ZSCAN10
